Paper: PMC8542085 (part 4 of 5)
Gene lists read by software from the paper's tables and supplementary files (Rummagene). Names were converted to human gene symbols, whatever the organism studied; row order is not kept.

Column: cir-144-1409-s002.xlsx-2D_Data_source_Fig_2G-Unnamed_10
Genes (13): AURKB, BIRC2, BIRC3, KIF11, KIF23, KIF2A, MAP9, OFD1, PIBF1, RACGAP1, TPX2, TUBGCP4, TUBGCP5

Column: cir-144-1409-s002.xlsx-2D_Data_source_Fig_2G-Unnamed_11
Genes (15): AGT, DIPK2A, EDNRA, FOXC1, MEGF10, NAA35, NDRG4, NKX2-5, NOTCH1, PRKAR1A, RXRA, SMAD1, TGFB2, TGFBR3, TK1

Column: cir-144-1409-s002.xlsx-2D_Data_source_Fig_2G-Unnamed_13
Genes (250): ABRAXAS2, ACTR2, ACTR3, AHCTF1, AKAP8, AKAP8L, ARL8A, ARL8B, ATM, AURKB, AURKC, B9D2, BAG6, BECN1, BIRC5, BRCA1, BRCA2, BUB1, BUB1B, BUB3, CCNB1, CCNB1IP1, CDC14A, CDC20, CDC23, CDCA2, CDCA5, CDCA8, CDK5RAP2, CENPA, CENPE, CENPF, CENPH, CENPI, CENPK, CENPL, CENPM, CENPN, CENPO, CENPP, CENPQ, CENPT, CENPW, CEP55, CEP57, CEP57L1, CEP85, CHAMP1, CHMP1A, CHMP1B, CHMP2A, CHMP2B, CHMP3, CHMP4A, CHMP4B, CHMP4C, CHMP5, CHMP6, CHMP7, CIAO1, CIAO2A, CIAO2B, CKAP5, CLASP1, CLASP2, CLIP1, CTCF, CUL3, DDX11, DDX3X, DDX3Y, DIS3L2, DLGAP5, DMC1, DSCC1, DSN1, ERCC2, ERCC4, ERCC6L, ESCO1, ESCO2, ESPL1, FANCD2, FANCM, FBXW7, FMN2, GEM, HASPIN, HDAC8, HFM1, HJURP, HORMAD1, INCENP, INO80, ITGB3BP, KATNB1, KIF11, KIF14, KIF18A, KIF18B, KIF22, KIF23, KIF25, KIF2A, KIF2C, KIF4A, KIF4B, KIFC1, KLHL22, KNL1, KNTC1, KPNB1, LATS1, MAD1L1, MAD2L1, MAEL, MAPRE1, MAU2, MCMBP, MEI1, MIS12, MIS18A, MLH1, MLH3, MMS19, MRE11, MSH4, MSH5, NAA50, NAA60, NCAPD2, NCAPD3, NCAPG, NCAPH, NDC80, NDE1, NDEL1, NEK10, NEK2, NEK3, NEK6, NEK9, NIPBL, NSL1, NUDC, NUF2, NUP107, NUP133, NUP160, NUP37, NUP43, NUP85, NUP98, NUSAP1, P3H4, PAFAH1B1, PDCD6IP, PDS5A, PDS5B, PHB2, PHF13, PIBF1, PINX1, PLK1, PMF1, POGZ, PPP1CC, PPP1R7, PPP2R1A, PRC1, PSRC1, PTTG1, RAB11A, RACGAP1, RAD21, RAD51C, RANBP2, RANGAP1, RB1, RCC1, RCC2, REC8, RECQL5, RGS14, RIOK3, RNF212, RPS27, RPS3, RRS1, SACK1D, SEC13, SEH1L, SETDB2, SGO1, SGO2, SKA1, SKA2, SKA3, SLC25A5, SMARCAD1, SMC1A, SMC1B, SMC2, SMC3, SMC4, SPAG5, SPATA22, SPC24, SPC25, SPICE1, SPO11, SRPK1, STAG1, STAG2, STAG3, SUN1, SYCE1L, SYCE2, SYCP1, SYCP2, TAOK1, TENT4A, TERB1, TERB2, TERF1, TEX11, TEX12, TEX14, TEX15, TLK2, TOP1, TOP1MT, TOP2A, TOP2B, TOP3B, TRIP13, TTK, TTN, UBE2B, UBE2I, USP9X, UVRAG, VPS4A, VPS4B, WAPL, XPO1, ZNF207, ZW10, ZWILCH, ZWINT

Column: cir-144-1409-s002.xlsx-2D_Data_source_Fig_2G-Unnamed_14
Genes (94): ACTR2, AKAP8, AURKB, BRCA2, BUB1, BUB1B, CDC20, CDCA2, CDCA5, CENPA, CENPE, CENPF, CENPI, CENPN, CENPO, CENPQ, CENPW, CEP57, CEP57L1, CHMP2A, CHMP4A, CHMP4B, CIAO1, CKAP5, CUL3, DDX3X, DLGAP5, DSN1, ESCO1, ESPL1, FANCM, GEM, HFM1, ITGB3BP, KATNB1, KIF11, KIF14, KIF18A, KIF23, KIF2A, KNL1, KNTC1, MAEL, MIS12, MLH1, MRE11, NCAPD2, NCAPG, NCAPH, NDC80, NEK3, NEK6, NIPBL, NUF2, NUP107, NUP133, NUP37, NUSAP1, PAFAH1B1, PDCD6IP, PDS5A, PHB2, PIBF1, PPP1R7, PRC1, PTTG1, RACGAP1, RAD21, RANBP2, REC8, RGS14, RIOK3, RNF212, SACK1D, SETDB2, SGO1, SKA2, SKA3, SLC25A5, SMARCAD1, SMC2, SMC3, SMC4, SPAG5, STAG3, SYCP2, TAOK1, TOP2A, TOP2B, TTK, USP9X, VPS4B, ZWILCH, ZWINT

Column: cir-144-1409-s002.xlsx-2D_Data_source_Fig_2G-Unnamed_15
Genes (71): ABRAXAS1, APBB1, APEX1, AXIN2, BABAM1, BABAM2, BRCA1, BRCC3, CBX8, CDK9, CEBPG, CHEK1, CUL4A, DEK, EGFR, ERCC8, EYA1, EYA3, FBH1, FGF10, FIGN, FIGNL1, FOXM1, H2AX, HELB, HMGA2, HMGB1, KDM1A, KDM4D, MGMT, NPAS2, NSD2, NUDT16, OGG1, OTUB1, PCNA, PML, POLH, POLQ, PPP4C, PPP4R2, RAD51, RAD51AP1, RAD52, RIF1, RNF168, RNF169, RNF8, RPA2, RPS3, RTEL1, SETMAR, SIRT1, SIRT6, SLF1, SLF2, TERF2, TERF2IP, TEX15, TFIP11, TIGAR, TMEM161A, TRIM28, TRIP12, TWIST1, UBE2N, UBE2V1, UBE2V2, UBR5, UIMC1, USP1

Column: cir-144-1409-s002.xlsx-2D_Data_source_Fig_2G-Unnamed_16
Genes (25): APEX1, BRCC3, CEBPG, CHEK1, DEK, ERCC8, FGF10, FIGNL1, HELB, KDM1A, NSD2, NUDT16, PCNA, PPP4C, RAD51AP1, RIF1, RNF8, SIRT1, SLF1, SLF2, TERF2IP, TFIP11, TRIP12, UBE2N, UBR5

Column: cir-144-1409-s002.xlsx-2D_Data_source_Fig_2G-Unnamed_17
Genes (15): FOXH1, GATA3, GATA4, HAND1, HAND2, HEY2, JAG1, NKX2-5, NOTCH1, PPP1R13L, SEMA3C, SMARCD3, SOX4, TBX20, ZFPM2

Column: cir-144-1409-s002.xlsx-2D_Data_source_Fig_2G-Unnamed_18
Genes (6): GATA4, HEY2, NKX2-5, PPP1R13L, SEMA3C, TBX20

Column: cir-144-1409-s002.xlsx-2E_Data_source_SupFigIIIC_Fig2I-Unnamed_0
Genes (313): ABCC3, ABCG1, ABHD15, ACMSD, ADCK2, ADCK5, ADH4, AFMID, AIDA, AKNA, ALDH3B1, AMZ1, AOAH, ARL11, ARL5A, ARSB, ATG4D, ATP6AP1, ATP8B3, BCAM, BCR, BRSK1, BTN3A2, C5AR1, CA5B, CACFD1, CAMK4, CAMKK1, CASS4, CBX6, CCDC120, CCDC142, CD22, CD28, CD38, CD8A, CDH10, CDK10, CDT1, CELSR1, CENPP, CFAP221, CHRD, CIITA, CKS1B, CLBA1, CNP, CPNE2, CPPED1, CRIPTO, CSRP2, CYB5A, DCDC1, DDX11, DENND6B, DGCR2, DHPS, DLK2, DNAH2, DTYMK, DVL2, EBF4, EBPL, EDA, EDDM3B, EEIG2, ELOVL7, EML2, ENTREP3, EPN3, ERBB2, ESRP2, EXOSC1, EXTL3, EYS, FAM81A, FBXO17, FBXO36, FBXO48, FCRL1, FGD2, FGFR2, FGFRL1, FLOT2, FN3KRP, FPGT-TNNI3K, FRMD1, GAK, GALNS, GAS6, GINS3, GLB1L, GLIS2, GLMP, GMEB1, GMFG, GPC2, GPR137, GRK2, GSDMD, HAGHL, HEBP1, HHIP, HMG20B, HRH2, HS6ST1, HSD17B7, HUNK, IAH1, IFI30, IFNLR1, IL17RE, IMPA1, IRF3, ITGA3, KCNE1, KCNJ5, KIF5C, KLHDC3, L1TD1, L3MBTL4, LAMA5, LAMTOR4, LAT, LIN52, LOXHD1, LPAR3, LPCAT4, LRRC27, LRRC28, LUZP2, MACROH2A1, MAD2L1, MAMDC4, MAP3K11, MAP3K9, MBOAT7, MCC, MEI1, METRN, METTL22, MFSD2B, MIER2, MLLT11, MMP15, MS4A7, MSRB1, MTCL2, MUTYH, MVB12A, NAAA, NAALADL2, NAGA, NAGPA, NCAPH2, NECTIN1, NETO2, NIPAL1, NLE1, NLGN1, NLRP3, NOSIP, NPAP1, NR5A2, NUP62, OCIAD2, ODF2L, ORAI1, OSGEP, P2RY6, P4HTM, PADI2, PALM2AKAP2, PCNX2, PCYT1B, PDE6B, PGAP4, PGAP6, PGCKA1, PGF, PHF5A, PICK1, PIF1, PIGC, PIK3CD, PITPNC1, PIWIL2, PNMA2, POLE, POLRMT, PON3, PPARD, PRDM16, PROSER3, PRR11, PRSS27, PSMC6, PSTK, PTGES3L, PTK7, PXYLP1, RAB13, RABL2A, RCAN3, RCOR2, RFLNB, RGS17, RNASE7, RNASEH2A, RNF215, RNF220, RNH1, RNPEPL1, RTKN, RWDD2A, SAMD15, SAYSD1, SBF1, SCAMP2, SCN11A, SEC14L5, SEH1L, SEMA4C, SFXN2, SHF, SHMT1, SIX4, SLC12A9, SLC16A3, SLC16A8, SLC23A3, SLC24A4, SLC25A29, SLC25A35, SLC2A8, SLC2A9, SLC30A3, SLC35E1, SLC35G2, SLC35G3, SLC41A2, SLC43A1, SLC48A1, SLC5A12, SLC67A1, SMOC1, SNIP1, SNX8, SPATA12, SPG21, SPINT2, SPPL2B, SPSB4, SREBF2, ST3GAL4, STK10, STRN4, SV2C, SYK, SYNGR2, TAC4, TBC1D2, TBCA, TBXAS1, TECPR1, TET3, TF, TIE1, TIPIN, TLE2, TMC4, TMC8, TMEM119, TMEM179, TMEM201, TMEM218, TMEM45B, TMEM53, TNK2, TOP3A, TRAF7, TRIM14, TSPAN14, TSPAN3, TTYH1, TXNL4A, TYRO3, UBAC2, UBE2S, UCK1, UGCG, UPK1B, UPP2, UST, VOPP1, VTI1B, WSCD1, WSCD2, XRCC2, XYLT1, XYLT2, YIF1B, YIPF2, ZDHHC24, ZMAT4, ZNF114, ZNF215, ZNF526, ZNF620, ZNF726, ZNF813, ZNF891, ZNHIT3

Column: cir-144-1409-s002.xlsx-2E_Data_source_SupFigIIIC_Fig2I-Unnamed_1
Genes (5): ALDH3B1, C5AR1, FPGT-TNNI3K, ODF2L, PSMC6

Column: cir-144-1409-s002.xlsx-2E_Data_source_SupFigIIIC_Fig2I-Unnamed_2
Genes (10): CACFD1, CASS4, CPNE2, FBXO17, HRH2, MMP15, POLE, SLC48A1, SYNGR2, TAC4

Column: cir-144-1409-s002.xlsx-2E_Data_source_SupFigIIIC_Fig2I-Unnamed_4
Genes (964): A2ML1, A4GALT, AACS, ABCB5, ABCC2, ABHD17A, ACAN, ACAP1, ACAP3, ACBD4, ACBD7, ACE, ACOT11, ACP6, ACSF3, ACTR3B, ACY1, ADAMTSL2, ADAMTSL3, ADAT2, ADCY2, ADGRE2, ADGRV1, ADTRP, AIRE, AK7, AKIP1, AKR7L, AKT1S1, ALDH16A1, ALDH6A1, ALG14, ALG1L2, ALKBH4, ALPK1, ANAPC15, ANAPC2, ANGPTL2, ANK1, ANKLE1, ANKLE2, ANKMY1, ANKRD18B, ANKRD39, ANKRD45, ANXA11, ANXA4, AP1S3, AP3S2, APBA2, APBA3, APOBEC3D, APOBEC3G, APOE, APOL4, AQP6, ARAP1, ARFRP1, ARHGAP15, ARHGAP45, ARHGEF38, ARHGEF39, ARID3A, ARK2C, ARL10, ARMC6, ARMCX4, ARPC1B, ARSG, ART4, ASAH1, ASCC2, ASRGL1, ASTN2, ATG9A, ATL3, ATP10B, ATP1A3, ATP6V0D1, ATP9B, AVL9, B4GALT7, BAG1, BBIP1, BCAS1, BCL2L15, BCL7C, BEST1, BEST3, BLOC1S6, BMI1, BMP8B, BMPR1A, BORCS7, BORCS8, BRD9, BRF1, BRI3BP, BST1, BTBD19, BUD23, BUD31, C12orf43, C12orf76, C14orf132, C15orf40, C16orf95, C1QTNF6, C1orf159, C1orf216, C1orf226, C20orf203, C22orf15, C2CD2L, C4orf36, C9orf85, CACNA1D, CACNG8, CACTIN, CALN1, CAMK1D, CAPN10, CARD14, CARD19, CARS1, CARS2, CASP10, CATSPER2, CATSPERG, CCDC122, CCDC127, CCDC157, CCDC158, CCDC198, CCDC28B, CCDC69, CCDC9, CCDC90B, CCL5, CCPG1, CD163, CD209, CD300LG, CD33, CD37, CD84, CD99L2, CDC26, CDCP1, CDH17, CDH18, CDH7, CEACAM8, CEL, CENPL, CEP19, CEP43, CERS4, CES3, CFAP251, CFAP300, CFAP54, CFAP69, CGAS, CGREF1, CHAF1B, CHID1, CHLSN, CHMP4C, CHRM2, CHRM3, CHRNA5, CIAO3, CINP, CLDN11, CLEC7A, CLNK, CLPP, CLPTM1L, CLTA, CNKSR3, CNPY4, CNR2, COA1, COA8, COL13A1, COL23A1, CORO2A, CORO7, COTL1, COX11, CPA4, CPLX2, CPT1B, CPT1C, CR1, CREG2, CRIP2, CROCC, CTDSP1, CTF1, CTNND1, CTSC, CXCL16, CXCR2, CXXC5, CYB561A3, CYB5R4, CYB5R5, CYP27C1, CYP3A43, CYSLTR1, CYTH4, DAB1, DBNDD2, DBNL, DCX, DDI2, DDTL, DDX51, DEF6, DFFA, DGAT2, DGCR6, DGKB, DHRS3, DHRS4L2, DHRS7B, DHRS7C, DHX30, DNAAF4, DNAH9, DNAJB6, DNAL1, DNASE1, DNASE1L3, DNTTIP2, DOK7, DOLPP1, DPF1, DPF3, DPP6, DPPA4, DRAM1, DTD2, DUOX1, DUSP19, DYNLL2, E2F5, ECHDC2, ECI1, EFCAB11, EHD3, EIF4E, ELMOD1, EMC4, ENDOV, ENTPD5, EPCIP, EPHA1, EPHB2, EPHX4, ERCC5, EREG, ERI3, ERVW-1, ESR1, ESRRA, ETFBKMT, EXD3, EXOSC6, EXTL1, FAAP20, FABP5, FAM131A, FAM133B, FAM168A, FAM221A, FAM228B, FAM229A, FAM241A, FAM3A, FAM9C, FARP2, FAXC, FBLN7, FBXL19, FBXO15, FBXO27, FBXO46, FBXW4, FCER1G, FCF1, FCSK, FDXACB1, FEZ1, FGL2, FICD, FLT3LG, FMNL1, FNTA, FNTB, FOXP3, FRMPD1, FRRS1L, FRS3, FUT1, FUT2, GAA, GABRP, GALM, GAREM2, GATD1, GATD3, GCLM, GCSAML, GCSH, GDPD1, GEMIN6, GFOD2, GIMAP1, GIMAP2, GIPC1, GLIPR1, GOSR1, GPATCH3, GPC1, GPN2, GPR82, GPRASP2, GPRC5C, GPRC5D, GPT2, GPX2, GRAMD4, GRB7, GRHL2, GRID1, GSG1, GSTM2, GSTZ1, GTF2H2, GTF2H2C, GTPBP3, H2BC15, HACL2, HARBI1, HAVCR2, HCN1, HDGFL2, HDHD5, HDIP1, HEBP2, HELZ2, HEMK2, HEXIM2, HIF1AN, HINFP, HLA-DOA, HMGCL, HMGN2, HSD17B13, HSH2D, HSPBAP1, HTRA4, HYDIN, HYPK, IBA57, IFT22, IGDCC3, IGF2, IGFBP2, IGSF9B, IL15, IMMP2L, INIP, INO80C, INO80E, INTS11, INTU, IRAK1BP1, IRS1, ITGAL, ITK, IYD, JAK3, JAKMIP2, KALRN, KCNE4, KCNJ11, KCNJ12, KCNMB2, KCNV1, KHDC1, KIAA0930, KIAA1328, KIAA1614, KIF26B, KIRREL3, KLC3, KLHL38, KLHL6, KMT5C, LANCL3, LDLRAP1, LGALS3BP, LHX4, LILRB1, LIMD1, LIMK1, LRFN3, LRRC14B, LRRC25, LRRC3, LRRC36, LRRC37A2, LRRC37A3, LRRC69, LRRN2, LRRN4CL, LRRTM4, LRTOMT, LRWD1, LSM11, LSM12, LSM7, LTBR, LTO1, LY75, LYRM4, MAB21L2, MAB21L3, MAEA, MAN1C1, MAN2B2, MAP2K2, MAP2K7, MAP3K10, MAPKAPK3, MARVELD2, MARVELD3, MBD6, MC1R, MCFD2, MED28, MEIOC, METTL2B, MFGE8, MFSD12, MGMT, MGRN1, MGST3, MIGA2, MINAR2, MITD1, MIX23, MIXL1, MLKL, MNT, MOCOS, MOK, MORC4, MPLKIP, MPST, MR1, MRNIP, MROH1, MRPL48, MRPS12, MRPS17, MRPS18C, MRPS6, MRTO4, MS4A6A, MSI2, MTFR1, MTHFD2L, MTRFR, MVD, MVK, MX1, MXD4, MYCBPAP, MYL5, MYO15A, MYO18A, MYO1F, MYO3B, MYORG, MZF1, NAIF1, NAIP, NANS, NATD1, NBEAL2, NBPF11, NBPF8, NBPF9, NCKAP5L, NCMAP, NDST3, NDUFA11, NDUFAF6, NDUFC2, NDUFS7, NEDD4, NEDD8, NEGR1, NEIL1, NEK5, NEK8, NELFA, NFAM1, NFKBID, NINJ1, NIPSNAP2, NKX2-5, NLRP2, NME6, NMNAT1, NMUR1, NOP53, NOVA2, NPTXR, NR6A1, NRIP3, NRTN, NSG1, NTMT1, NTPCR, NUBP2, NUDCD3, NUDT6, NUTM2D, NXN, OAS3, OAZ2, OAZ3, OCEL1, OCLN, ODAD1, OGFRL1, OLR1, OPHN1, OPRK1, ORAI2, ORC4, OTUD7B, P2RX4, P2RX5, P3H1, P3H4, PABPN1, PAK1, PAK3, PAK4, PATE2, PAWR, PBX1, PCDHA9, PCID2, PCLAF, PCSK7, PDE4C, PDE6A, PDZD9, PEX16, PEX26, PGPEP1, PI4K2B, PIGH, PIGP, PIN1, PIPOX, PITPNM1, PITPNM2, PIWIL1, PKD1, PKIG, PLEKHA3, PLEKHG6, PLEKHJ1, PLPP7, PMF1, PNP, PNPLA4, PNRC2, POC1B, POLD4, POLN, POLR1G, POLR2F, POLR2J3, POLR3H, POMT2, POP4, POU5F1, POU5F1B, POU5F2, PPARGC1B, PPIP5K1, PPP1R12C, PPP1R37, PPT2, PRCD, PRICKLE3, PRKAB1, PRKAR2A, PRKCE, PRMT7, PROM2, PRR29, PRR4, PRR5, PRRG3, PRSS23, PRSS8, PRXL2C, PSKH1, PSMD3, PSMD6, PSMD9, PSMG4, PTAFR, PTCHD1, PTDSS1, PTGIR, PTK6, PTP4A3, PTPA, PTPN7, PTRH1, PUS1, PYCR2, QPCTL, QPRT, QTGAL, QTRT1, RAB29, RAB36, RAB42, RAB4B, RABL2B, RAD9A, RANBP1, RASEF, RASGRP4, RBKS, RBM43, RBM47, RBM7, RDH16, RFC2, RFX2, RGP1, RGS12, RHBDD3, RIN1, RNF121, RNF125, RNFT2, RP1L1, RPAP2, RPL13A, RPL18A, RPL22, RPL39L, RPL41, RPL7, RPL7L1, RPL9, RPS19BP1, RPS26, RPS27, RPS28, RPS6KB2, RRP7A, RRP8, RSPH9, RUNDC3A, RXRA, SACK1H, SAMD4B, SARNP, SCD5, SCG3, SCIMP, SCIN, SCNM1, SCRG1, SDHAF4, SDK1, SELENOW, SEMA6C, SERTAD1, SFT2D2, SGPP2, SGTB, SH2D3A, SH3BP1, SH3GL1, SH3GL2, SHCBP1L, SHLD1, SHPK, SIDT1, SIGLEC10, SIGLEC14, SIMC1, SIRPB2, SKP1, SLC12A7, SLC12A8, SLC14A2, SLC15A3, SLC16A10, SLC19A1, SLC1A2, SLC25A19, SLC25A21, SLC25A41, SLC25A42, SLC25A45, SLC25A46, SLC25A51, SLC25A53, SLC26A6, SLC29A1, SLC29A4, SLC2A5, SLC35D4, SLC35E2B, SLC35E3, SLC35G1, SLC37A2, SLC39A3, SLC39A4, SLC41A3, SLC43A2, SLC45A4, SLC47A1, SLC52A1, SLC66A2, SLC67A2, SLC6A20, SLC7A6OS, SLC7A9, SMAGP, SMIM11, SMIM14, SMIM7, SMTN, SMUG1, SMYD3, SNRNP35, SNX11, SNX20, SNX22, SNX33, SPATA17, SPATA46, SPC24, SPDYE6, SPIN2A, SPINK9, SPIRE2, SPMIP2, SPMIP5, SPN, SPX, SRCIN1, SRRD, SRSF10, SRSF9, SSR4, ST6GAL1, ST8SIA1, STAG3, STAP2, STARD8, STEEP1, STIM1, STK11, STKLD1, STPG1, STX1B, SUGT1, SV2A, SVIP, SWSAP1, SYNDIG1, SYNGR1, SYT15, SYTL1, TAF10, TAFA2, TAS1R3, TBC1D10A, TBC1D10B, TBC1D17, TBC1D8B, TBXA2R, TCAF2, TCEA1, TCF7, TCTN1, TDRD12, TECR, TESPA1, TEX264, TEX9, TFPI, TFR2, TGFBRAP1, THRA, TIGD1, TIMM17B, TIPE1, TLR10, TM2D1, TMC1, TMC5, TMC6, TMC7, TMED4, TMED8, TMEM101, TMEM134, TMEM156, TMEM165, TMEM17, TMEM185A, TMEM192, TMEM266, TMEM45A, TMEM80, TMEM91, TMPRSS4, TMX4, TNFAIP8, TNNI3K, TOMM40, TOR3A, TOR4A, TP53I13, TPMT, TPPP2, TPRA1, TRA2B, TRAF2, TRAPPC12, TRAPPC4, TRAPPC9, TRIM11, TRIM22, TRIM41, TRIM65, TRIM69, TSC22D4, TSKU, TSLIG1, TSLIG3B, TSPAN10, TSPO, TSPOAP1, TSSK3, TTC39B, TTC5, TUBB3, TVP23B, TXNRD2, UBE2V1, UBIAD1, UBOX5, UBXN2A, UBXN6, UCP2, UEVLD, UGT8, UHRF1, UNC80, UPK3B, USE1, USF2, USHBP1, USP49, UTS2B, VAV1, VKORC1L1, VN1R2, VPS37B, VPS4A, VWC2, VXN, WBP2NL, WDPCP, WDR55, WDR83, WDR83OS, WDR90, WNK4, WNT2B, WTIP, XKR4, XRCC3, YIPF4, YJEFN3, YPEL2, ZBED3, ZBTB3, ZBTB37, ZBTB8B, ZC3H12D, ZDHHC11, ZDHHC14, ZDHHC8, ZFPM1, ZFTRAF1, ZFYVE21, ZMYND10, ZNF101, ZNF134, ZNF157, ZNF16, ZNF200, ZNF213, ZNF233, ZNF274, ZNF276, ZNF341, ZNF385C, ZNF396, ZNF419, ZNF444, ZNF446, ZNF471, ZNF492, ZNF496, ZNF500, ZNF517, ZNF549, ZNF554, ZNF559-ZNF177, ZNF571, ZNF579, ZNF665, ZNF670, ZNF674, ZNF677, ZNF706, ZNF707, ZNF746, ZNF747, ZNF793, ZNF829, ZNF835, ZNF839, ZNF843, ZNF852, ZNG1F, ZNHIT1, ZNRD2, ZSCAN5A, ZYG11A

Column: cir-144-1409-s002.xlsx-2E_Data_source_SupFigIIIC_Fig2I-Unnamed_5
Genes (10): CNKSR3, DDI2, ERCC5, GPRASP2, RBM7, SRSF10, SUGT1, TMED8, VWC2, ZBTB37

Column: cir-144-1409-s002.xlsx-2E_Data_source_SupFigIIIC_Fig2I-Unnamed_6
Genes (90): AKIP1, ANAPC15, ANKLE1, ANKRD39, ANKRD45, AP3S2, APOL4, ARHGAP45, ATG9A, BBIP1, BRD9, BUD23, C1orf226, CACNA1D, CCDC127, CCDC69, CCL5, CD37, CORO2A, COX11, CXXC5, DAB1, DUOX1, EREG, ERVW-1, FBXL19, GFOD2, GPX2, GRID1, HACL2, HINFP, HYPK, IBA57, IGDCC3, LRRC14B, LRRN4CL, MAN1C1, MAP2K7, MAPKAPK3, MED28, MIGA2, MRNIP, MRPL48, MSI2, MZF1, NATD1, NINJ1, NKX2-5, NLRP2, OAS3, PABPN1, PCID2, PCSK7, PEX26, POLR2J3, POMT2, PRSS8, PSMD9, PTP4A3, PTPA, QPCTL, RAB36, RASGRP4, RNF121, SEMA6C, SLC25A19, SLC25A41, SLC29A1, SLC41A3, SLC7A9, SMAGP, SMIM11, SNX33, SPATA46, SRCIN1, ST6GAL1, STIM1, STK11, TECR, TIPE1, TVP23B, UBOX5, UNC80, UPK3B, USHBP1, XKR4, XRCC3, ZNF665, ZNF670, ZNF706

Column: cir-144-1409-s002.xlsx-2E_Data_source_SupFigIIIC_Fig2I-Unnamed_8
Genes (583): A1BG, AARD, ABCA13, ABCB8, ABCB9, ABCC6, ABLIM2, ACER1, ACOT4, ACP7, ACSM2A, ACSM2B, ACSS1, ACTL10, ADAM32, ADAMTS4, ADGB, ADGRF1, ADGRG4, ADI1, ADSS1, AGMAT, AGPAT2, AGPAT3, AKNAD1, AKR1B15, ALDH1L1, ALG12, ANKHD1-EIF4EBP3, ANKRD30A, ANKRD30B, ANKRD40CL, ANKRD9, ANXA13, AP3B2, APOL1, APOL6, ARHGAP22, ARHGAP8, ARHGEF4, ARL17A, ARL2, ARL5C, ASAH2, ASAH2B, ASPA, ASPSCR1, ATAD3C, ATCAY, ATP1A4, ATP1B4, ATP2A2, ATP5F1D, ATP5PO, B3GALT1, BBLN, BBS5, BCAR1, BCL2L14, BDH1, BEGAIN, BEND6, BRDT, BRICD5, C11orf21, C12orf60, C19orf25, C19orf47, C1QTNF1, C2, C4BPB, C5AR2, C6orf141, CA12, CAMK2B, CAPS, CATSPERD, CBX7, CCDC12, CCDC124, CCDC125, CCDC159, CCDC163, CCDC180, CCDC24, CCDC88B, CCL16, CCL22, CCL28, CCR4, CCT6B, CD3G, CD82, CD96, CDC20B, CDC34, CDH1, CELA2A, CFAP263, CFAP68, CFAP92, CHDH, CHI3L1, CHMP3, CHRNA7, CHRNB4, CIMIP5, CLDN16, CLDN4, CLEC18A, CLEC4M, CMC1, CNBD2, CNDP1, CNIH3, CNN2, CNNM4, CNTN3, COL8A1, COX16, COX6B2, CPM, CR2, CRADD, CSMD2, CSMD3, CTCFL, CTSS, CTSW, CX3CL1, CXCR6, CYB5R2, CYP17A1, CYP1A2, CYP2D6, CYP2W1, CYP3A5, CYP3A7, CYP4F3, CYP8B1, D2HGDH, DAND5, DAPK3, DAW1, DBP, DCDC2, DDT, DEPP1, DGKQ, DGLUCY, DIRAS1, DNAAF1, DNAAF6, DNAH17, DNAJC22, DOC2A, DPYSL5, DRC5, DTX2, EFHB, EGLN2, EIF3C, ELAPOR1, ELF3, ELOC, EME2, ENPP6, EPPIN, ETFB, EXOC3L2, F10, F2RL3, FAM177A1, FAM178B, FAM216B, FAM47E, FBXL18, FBXO6, FBXW10, FBXW12, FCHO1, FCRL2, FCRL5, FFAR2, FLYWCH1, FMO5, FOSL1, FOXL2NB, FPR1, FSD1, FUT9, GABPB2, GABRE, GADL1, GALNT6, GALNTL6, GBP5, GCM1, GCNT3, GDF5, GDPGP1, GFI1B, GGT6, GIPR, GLB1L2, GLI4, GLIPR1L2, GNG10, GNG4, GOLGA6L7, GP6, GPR132, GPR157, GPR37L1, GPR83, GPRC5A, GPRIN2, GRM7, GSTO2, GTF2IRD2, GTF2IRD2B, GYPC, H4C16, H6PD, HAVCR1, HCAR1, HFE, HLA-DQB2, HNF1A, HNRNPH2, HOGA1, HOPX, HP, HPSE, HRH4, HRK, HS3ST3B1, HSBP1L1, HSCB, HSD11B1L, HSD17B1, HSPBP1, HTR1D, HYAL4, ICOSLG, IDO2, IFI35, IKBKG, IL11, IL12RB1, IL18, IL2RA, IL40, IMPA2, INHBE, INSL6, IRAK2, IRF1, ISG20, ITGAD, ITIH5, IZUMO1, JDP2, JOSD2, KCNA7, KCNG1, KCNH6, KCNJ15, KCNJ16, KCNJ6, KCNK12, KCNK2, KCNK3, KCNN1, KCNQ1, KCP, KIF6, KLHL21, KLHL36, KLLN, KREMEN1, KRT15, LAMB4, LAMP3, LAX1, LCK, LCTL, LGALS4, LILRA5, LIN28A, LIPH, LIX1, LMX1B, LRAT, LRMDA, LRRC8E, LY6G5C, LY9, LYL1, LYPD5, MACC1, MAFF, MAGIX, MAP1LC3C, MAP3K15, MAP4K1, MAP7D1, MAPK8IP2, MAST1, MCF2L2, MED18, MED25, MED9, MICB, MILR1, MINDY4, MISO1, MMP11, MOBP, MOV10L1, MPV17L, MRPL52, MSANTD1, MTG2, MVP, MX2, MYT1L, MZT2A, NANOG, NCCRP1, NCF1, NCOR2, NCR1, NDRG4, NDUFA3, NDUFA7, NDUFB1, NDUFB8, NFKBIB, NIBAN3, NLRP12, NOL3, NOMO3, NOX5, NPHS1, NTN1, NUDT22, NUDT4, NUGGC, NUMBL, NWD1, NXNL2, NYAP2, OBSCN, ODAPH, OGFOD3, OLAH, OPA3, OPRM1, OR51E2, OR7D2, OSCAR, OTOA, P4HA3, PADI4, PAM16, PARP15, PBOV1, PCBD2, PCDH11X, PCDHB9, PEAK3, PECR, PHACTR3, PHEX, PIP5KL1, PIR, PLAC8, PLCD3, PLEKHD1, PLEKHS1, PLIN5, PNPLA3, PNPLA7, POLR2M, PPEF2, PPM1L, PRDM7, PRKRIP1, PRR19, PRRG4, PSD4, PSMB9, PSPN, PTH2R, PTPN20, PYHIN1, RAB30, RAB3B, RABEP2, RAET1E, RASA4, RBFOX3, RDH13, RDH14, RENBP, REX1BD, RGPD8, RGS13, RHBDF2, RHEX, RHOH, RIMS2, RINL, RNASE10, RND1, RNF212, RNF222, ROGDI, RPL3L, SACK1F, SACK1G, SAMD1, SARDH, SATL1, SBNO2, SCGB2B2, SCGB3A2, SCHIP1, SCN1B, SCUBE1, SEC14L3, SEC14L4, SEMA3C, SEMA4B, SERPINA10, SFTPB, SFXN5, SGK3, SGSM1, SHC4, SHISAL2A, SIGLEC11, SIGLEC15, SIGLEC8, SIL1, SIRT2, SIRT7, SLAMF6, SLAMF7, SLC11A1, SLC16A6, SLC19A3, SLC25A33, SLC26A8, SLC27A1, SLC27A5, SLC2A11, SLC2A14, SLC30A2, SLC35F6, SLC36A3, SLC38A3, SLC38A6, SLC38A7, SLC41A1, SLC49A3, SLC51A, SLC68A1, SLC7A14, SLC9A4, SLCO1A2, SLFN12L, SMIM5, SNAI3, SNAPC5, SNURF, SOD2, SORL1, SOX2, SPA17, SPACA9, SPATA21, SPIB, SPMIP8, SPRY3, SPTB, SPTLC3, ST3GAL1, STARD10, STK31, STK32A, STMND1, STRA6, STRC, STX8, STXBP6, SULT1A1, SULT1B1, SUMF2, SUN3, SYNE4, SYP, SYT13, TAPBPL, TAS2R14, TASL, TBX6, TCEAL3, TCEANC, TERB1, TESC, TFAP4, TIMM44, TIMM50, TIPE3, TLR7, TMA7, TMEM120B, TMEM130, TMEM145, TMEM154, TMEM164, TMEM184A, TMEM191C, TMEM213, TMEM229B, TMEM38A, TMEM40, TMPRSS3, TNFRSF10A, TNFRSF9, TNFSF15, TNS4, TOM1, TP53TG5, TP63, TPCN1, TPH1, TPH2, TPK1, TPRN, TRABD2A, TRAPPC3L, TRIM46, TRIM73, TRPM1, TSGA13, TSLIG3C, TTC34, TUBB4A, U2AF1L4, UBALD1, UBAP1L, UNC13A, UPB1, UQCC5, VDR, VENTX, VSIG1, VSIR, VSTM1, VSTM4, WBP2, WDR17, WDR62, WDR93, WDR97, WFDC1, WNK2, WNT9B, ZBP1, ZBTB47, ZHX2, ZNF20, ZNF576, ZNF717, ZNF771, ZNF774, ZNF814, ZNF84, ZP2, ZP3

Column: cir-144-1409-s002.xlsx-2E_Data_source_SupFigIIIC_Fig2I-Unnamed_10
Genes (49): ADGB, ADGRF1, AGPAT3, ALG12, ANKRD30A, ANKRD40CL, ATAD3C, ATP2A2, C19orf25, CBX7, CCL28, CYP1A2, CYP2D6, DBP, DGKQ, DIRAS1, DRC5, FAM177A1, FBXO6, FLYWCH1, GABRE, H6PD, HSD11B1L, IL11, ITGAD, ITIH5, KLHL21, KRT15, MAP7D1, MED25, NCOR2, NUDT22, PECR, PLCD3, PLEKHD1, PNPLA7, RDH13, SACK1F, SEMA3C, SIGLEC11, SLC27A1, SLC41A1, STK31, STXBP6, TASL, TCEAL3, TMEM130, TMEM213, VENTX

Column: cir-144-1409-s002.xlsx-2E_Data_source_SupFigIIIC_Fig2I-Unnamed_12
Genes (144): ACP3, ADAM11, ARMC9, ARNT2, B4GALNT3, BEND3, BMF, BMP3, BMP7, CA14, CBS, CCDC150, CDH3, CDH8, CFAP20DC, CFAP299, CHEK2, CLVS1, CMKLR2, CNPY3, COMMD4, DACT3, DDIAS, DHRS1, DMKN, DNAH6, DNAH7, DNM1, DSC3, DUSP5, DYNLT2B, E2F2, EIF5A2, ELAVL2, EPB42, EPHB4, ERBB4, ESCO2, EVC, F11R, F7, FAM234B, FARP1, FBXO43, FEN1, FGF5, FLVCR1, FOXRED2, FRAS1, FREM2, FRMD5, GDPD5, GINS4, GLP1R, GPR137C, GPRIN3, GRIP1, H2AC11, HMOX1, HS2ST1, IFT25, IL17RD, ITGAX, ITGB8, KCNMB1, KCNQ3, KCTD19, KIF1A, LAMC3, LLGL1, LLGL2, LRRC75A, MARCHF3, MFAP2, MICAL2, MYB, MYO15B, NAALAD2, NAV2, NEK2, NSUN3, OGDHL, ORC1, OTOG, PAQR5, PARP12, PASK, PGM2L1, PLEKHA2, PLEKHA7, PRKX, PTGER3, PTPRF, QRFPR, RAB27A, RCSD1, RETREG2, RNF144A, RNF24, RPL18, RUNX2, SERPINE3, SHD, SINHCAF, SIRPB1, SKA1, SLC1A4, SLC26A11, SLC4A2, SLC4A8, SLC6A4, SNAP91, SOX4, SPC25, SPON2, ST6GAL2, STARD4, STARD9, SYT17, TBC1D30, TLR6, TMEM176B, TMEM200C, TMEM98, TMSB15B, TNNI1, TONSL, TRIM17, TRIM58, TRIP13, TSEN54, TSPAN5, TSPAN6, TTC32, TTC8, TTL, VANGL2, WDR72, ZC4H2, ZDHHC13, ZFP30, ZNF608, ZNF738, ZNF775

Column: cir-144-1409-s002.xlsx-2E_Data_source_SupFigIIIC_Fig2I-Unnamed_13
Genes (6): GPRIN3, ITGB8, NSUN3, PARP12, SINHCAF, ZDHHC13

Column: cir-144-1409-s002.xlsx-2E_Data_source_SupFigIIIC_Fig2I-Unnamed_16
Genes (905): A4GNT, ABCA10, ABCA12, ABCA4, ABCA6, ABCG5, ABHD16A, ABI3, ACAA2, ACAD11, ACRV1, ADAMTS10, ADAMTS12, ADAMTS9, ADCY3, ADGRA2, ADGRB3, ADGRG6, ADH6, ADNP2, ADORA2A, ADPRS, AFAP1L2, AFF2, AGAP4, AGAP5, AGPAT1, AGTPBP1, AGTR2, AHNAK2, AIF1L, AKAP12, AKR1E2, ALDH18A1, ALDH1A3, AMACR, AMELX, AMHR2, AMIGO2, AMIGO3, AMOT, AMY2B, ANKRD36, ANKRD7, ANO4, ANPEP, ANXA1, AP1G2, APBB1IP, APOOL, AQP10, ARAP2, ARHGAP18, ARHGAP20, ARHGEF18, ARHGEF25, ARHGEF5, ARL4C, ARL6IP4, ARMCX2, ARMH4, ARSJ, ASB3, ASCC3, ASPM, ATF4, ATP13A4, ATP13A5, ATP1B3, ATP2C1, ATP2C2, ATP8A2, ATP8B4, ATXN7L1, AVPR1A, BAHCC1, BAZ1A, BBOF1, BBS1, BCDIN3D, BCHE, BCKDHA, BCL2, BET1L, BEX2, BFSP1, BMP8A, BOLA2, BORA, BPGM, BRF2, BSCL2, BTG1, BTK, C11orf87, C17orf100, C1QTNF7, C1orf21, C1orf54, C2orf66, C2orf69, C3orf52, C5orf46, C7orf57, C8orf48, CA8, CACHD1, CACYBP, CAMK1, CAMK1G, CAMK2N1, CAPN3, CATSPER3, CBR1, CCDC107, CCDC112, CCDC160, CCDC18, CCDC181, CCDC3, CCDC68, CCDC71L, CCDC73, CCDC89, CCL27, CCN2, CCN4, CCNA1, CCNA2, CCR6, CCSAP, CD160, CD1D, CD200, CD34, CD44, CD68, CDC14A, CDC20, CDC25A, CDC42BPA, CDC45, CDCA2, CDCA5, CDH24, CDH5, CDK1, CDK2AP1, CDK3, CDKN1C, CDKN2AIP, CDKN2C, CDO1, CEBPG, CELF3, CELSR3, CENPA, CENPE, CENPN, CENPO, CENPQ, CENPW, CEP128, CEP15, CEP170, CEP290, CERS1, CETP, CFAP161, CFAP298, CFAP46, CHKB, CHMP4A, CHST1, CHST2, CHSY3, CHURC1-FNTB, CIDEB, CKS2, CLDN10, CMTM3, CMTM7, CNOT12, CNTF, CNTN6, COA6, COCH, COL11A1, COL14A1, COL17A1, COL25A1, COL2A1, COL5A2, COL6A3, COMMD8, CPE, CPXM1, CRACD, CRACDL, CRAMP1, CRHBP, CRHR1, CTPS1, CTRL, CUX2, CXCR4, CYP2C8, CYP51A1, CYRIA, CYSLTR2, CYYR1, DCTN6, DDHD1, DDI2, DDIT4, DDX21, DDX47, DEMA1, DENND1C, DENND2D, DEPDC7, DIAPH3, DKK2, DLEU7, DLGAP5, DLK1, DNAAF11, DNAJA1, DNAJC9, DNALI1, DND1, DOCK11, DOCK4, DOCK9, DOK3, DRP2, DSCAML1, DTL, DUSP6, DZIP3, E2F3, E2F7, EBF2, EBF3, ECM1, EDARADD, EDIL3, EDN1, EEF1G, EID1, EIF2AK3, EIF5, EIF6, ELOVL2, ELOVL4, EMC6, EME1, EMP1, ENAM, ENC1, ENDOD1, ENPEP, ENPP5, ENTPD7, EPS8, ERC2, ERG, ERMAP, EVI2A, F2R, FAM110A, FAM131B, FAM133A, FAM169A, FAM171B, FAM184A, FAM184B, FAM89B, FANCB, FANK1, FAP, FAR2, FAS, FBN1, FBN3, FEM1C, FES, FGF10, FGF11, FGF14, FGFBP3, FIBIN, FIG4, FJX1, FKBP10, FKBP1B, FLT1, FMO4, FN1, FNDC8, FOXC1, FSCB, FTH1, FYRD1, FZD2, GABARAP, GABBR2, GABRB2, GAD1, GALNT12, GAPDH, GAPDHS, GBP3, GCSAM, GEM, GET4, GGH, GK3, GLI1, GLIS3, GLT8D2, GLUD2, GMPPB, GNA14, GNAI1, GNAI3, GNL3L, GNRHR, GOLGA6L9, GPAT2, GPC3, GPC6, GPR161, GPR162, GPR171, GPR39, GPR65, GPS2, GRIA2, GRIA3, GRIN2D, GRM5, GSPT2, GTF2H4, GUCY1A2, GUCY1B1, GYPA, H1-5, H2AC14, H2AC16, H2AC17, H2BC14, H2BC17, H2BC9, H3C10, H3C11, H3C2, H3C3, HAPLN1, HAPLN4, HAUS4, HBA2, HDAC10, HDX, HEATR5A, HEMGN, HES1, HGF, HIGD1B, HIRA, HLA-DRA, HMCN1, HMGCLL1, HMGN4, HMMR, HNRNPA1L2, HNRNPUL2, HOOK1, HOXB3, HPSE2, HS3ST5, HSD11B1, HSPB3, HSPH1, IDI1, IFFO2, IFI16, IFNGR1, IFT70A, IGFBP4, IL1A, IL1B, IL1R1, IL33, IL4R, ILK, ING2, IPO4, IPPK, IQGAP3, IQUB, IRAG2, IRAK3, IRF6, ITM2A, ITPR3, ITPRIPL1, JADE3, JCAD, KANK4, KCNA3, KCNH1, KCNMB3, KCNRG, KCNS2, KCNT1, KCNT2, KCTD11, KIAA1549L, KIF20A, KIF2C, KIFAP3, KITLG, KLHL15, KLHL41, KPNA1, KPNA2, KRABD2, KRCC1, KRT18, LAGE3, LARP7, LCMT2, LDLRAD3, LDOC1, LEF1, LFNG, LGALS1, LGALSL, LGR5, LHX6, LIG4, LIN37, LMCD1, LMNB1, LMO2, LOX, LPAR1, LPAR2, LPAR4, LRIF1, LRP2, LRRC17, LRRC32, LRRC3B, LRRC4C, LRRC66, LRRC70, LRRC8C, LRRCC1, LRRK1, LRRTM1, LUC7L2, LVRN, LY6G5B, LYPD6, LYVE1, MAGOHB, MAP10, MAP1B, MAPK11, MARCKS, MARVELD1, MBNL2, MBNL3, MBOAT4, MCRIP1, MCTS1, MDFI, MDP1, MED12L, MED27, MELTF, MEOX1, MEOX2, MFRP, MGAT2, MID2, MINAR1, MMP19, MMP28, MMRN1, MN1, MNS1, MPHOSPH6, MRC2, MROH7, MROH9, MRPL17, MRPL19, MRPL53, MRPL9, MRPS18A, MSMP, MTFR2, MTG1, MTIF3, MTM1, MUC16, MYBL2, MYCN, MYD88, MYH13, MYH2, MYH4, MYH8, MYL12B, MYNN, MYO1B, MYO3A, MZT1, NACA2, NALF1, NCAM2, NCAPG, NCAPH, NCF2, NCF4, NDST2, NECAB1, NFATC4, NFE2, NFIL3, NFKBIE, NGRN, NHEJ1, NIPA2, NLRP14, NPFF, NPPB, NPY5R, NR2C2, NRG1, NRIP1, NRK, NRM, NSL1, NT5C2, NT5DC4, NT5E, NTF3, NTM, NTNG1, NUDCD1, NXPE1, NXPH2, OIT3, OLFML3, OR2B6, OR52B6, OR52H1, OSBPL1A, OTULINL, OXER1, P2RY13, P4HA1, PABIR2, PABPC3, PAFAH1B3, PALM2AKAP2, PAMR1, PAPSS2, PAQR4, PBDC1, PBK, PBX4, PCDH19, PCDH9, PCDHB12, PCDHB3, PCNA, PDGFRA, PDGFRB, PDK3, PELI1, PEX3, PFN4, PGBD4, PGGHG, PID1, PILRB, PJVK, PKHD1L1, PLAAT1, PLAU, PLCB1, PLCH1, PLEK2, PLEKHG7, PLEKHO2, PLIN3, PLK4, PLSCR4, PLVAP, PMFBP1, PODN, POLR2J2, PPIL4, PPM1E, PRAG1, PRDM11, PRG4, PRMT5, PROS1, PRPF18, PRPH2, PRPS2, PRSS12, PRUNE2, PSAT1, PSMB10, PSRC1, PTGS1, PTH1R, PTN, PTP4A1, PTPN13, PTPRB, PTPRN2, PTPRR, PTPRT, PURG, PVRIG, PYCR1, PYURF, RAB23, RAB24, RAB27B, RAB38, RAB5B, RAB9B, RABGEF1, RABIF, RAD51AP2, RAD54B, RAMP2, RANBP6, RAPGEF5, RAPGEF6, RAPH1, RASD2, RASSF9, RBAK-RBAKDN, RBM14-RBM4, RBMS2, RCC1, RECQL4, RELL1, REM1, RFX8, RGCC, RGS4, RHAG, RHOJ, RHOU, RIBC2, RIOK1, RIOX1, RNASE1, RNF112, RNF113A, RNF19A, RNFT1, ROBO3, ROR2, RPAP3, RPL17, RPL30, RPS6KA6, RSKR, RTL1, RUMY2, RUSC1, S1PR2, SACK1D, SACS, SALL1, SAMD9, SAMSN1, SAPCD2, SARS2, SASS6, SC5D, SCD, SCFD2, SCG5, SCN7A, SCN8A, SDC3, SDR42E1, SELP, SEMA4A, SEPTIN6, SERPINB9, SF3B4, SF3B6, SFRP2, SFT2D3, SGO1, SH3BGRL, SH3BP5, SHANK1, SHB, SIGLEC9, SIX5, SKA3, SLA, SLC1A7, SLC24A5, SLC35E2B, SLC43A3, SLC46A2, SLC4A5, SLC6A1, SLC9B2, SLC9C1, SLCO2A1, SLIT1, SLITRK6, SLX4IP, SMAP1, SMC2, SMLR1, SMOC2, SNAI2, SNCAIP, SNRPB2, SNRPN, SNTB1, SOX8, SPATS1, SPECC1L, SPIN3, SPIN4, SPINK5, SPON1, SPP1, SPRY4, SPSB3, SPTA1, SQLE, SRFBP1, SRPX2, SRSF1, SSC5D, SSPN, STAB2, STARD5, STAT4, STK26, STN1, STON2, STOX1, STXBP5L, SULF2, SVEP1, SYCP2, SYCP2L, SYNJ2BP, SYTL3, TAF7, TAGAP, TAL1, TATDN2, TBC1D26, TBC1D3, TBL1Y, TBX18, TCEAL1, TCEAL7, TCEAL9, TCFL5, TCIM, TDRD7, TEK, TEX47, TFEC, TGFB2, THBD, THBS2, THBS3, THBS4, THSD7B, THTPA, TIGD2, TIGD4, TIMP1, TLCD2, TLDC2, TLL1, TM4SF1, TMCC2, TMEM139, TMEM14A, TMEM229A, TMEM233, TMEM26, TMEM35B, TMEM60, TMPRSS11A, TMPRSS11D, TMSB15A, TMSB4X, TMSB4Y, TNFRSF10D, TNFSF4, TOMM6, TOP2A, TOPORS, TPBG, TRAF4, TRAF6, TRAM1L1, TRIL, TRIM21, TRIM9, TRPA1, TRPC1, TRPC5, TRPS1, TSBP1, TSHZ3, TSPAN13, TSSK1B, TTC33, TTC4, TTC9, TTK, TUBA1B, TUBA1C, TUBB2A, UACA, UBE2C, UBQLN2, UBQLNL, UCHL1, ULBP3, UNC5C, UNC5D, USP27X, USPL1, UTP14C, UTP3, VAV3, VCF1, VEGFC, VIM, VIP, VRK2, VSIG2, VWA1, VWDE, WASF1, WIPF3, YWHAH, YY2, ZBED11, ZBTB1, ZBTB2, ZBTB21, ZBTB9, ZC2HC1B, ZCCHC3, ZFP57, ZFP69B, ZFP91, ZFPL1, ZIM2, ZMYM6, ZNF138, ZNF189, ZNF222, ZNF23, ZNF239, ZNF253, ZNF264, ZNF280B, ZNF311, ZNF32, ZNF334, ZNF337, ZNF410, ZNF449, ZNF503, ZNF510, ZNF564, ZNF581, ZNF597, ZNF625, ZNF696, ZNF732, ZNF8, ZNF805, ZNF92, ZSCAN16
